Gene lists read by software from the paper's tables and supplementary files (Rummagene). Names were converted to human gene symbols, whatever the organism studied; row order is not kept.

Genes (345): SSR4 USP11 RIPPLY1 GRPR ZNF182 NR0B1 CLIC2 CD99L2 GABRE OR13H1 ELF4 TMEM31 UPRT LAS1L TAF7L RIBC1 TBL1X NEXMIF MAGEB1 ZNF674 GPR34 ATP6AP2 MTCP1 PHEX PPEF1 POU3F4 RPGR CMC4 MID2 MTMR8 PRR32 CENPI ASMT TMEM35A NDUFB11 GLRA2 S100G ARHGAP4 SPIN3 AVPR2 ATG4A GDI1 SLC6A14 TBC1D8B DHRSX AMOT IL13RA1 CXCR3 SMPX MOSPD2 MAGT1 NRK KLHL15 F9 TSPYL2 SH2D1A SLC25A43 KRABD4 PDK3 MAGIX TCEAL1 IKBKG MTM1 ARMCX5 XAGE3 H2AP HMGB3 MID1IP1 HTR2C ZDHHC9 ZNF81 RBM10 ZMYM3 CFAP47 MAGEB18 INTS6L TRMT2B LAGE3 ADGRG2 RBBP7 ELK1 CLCN4 RLIM ZNF157 PABIR2 BEX3 WDR44 DCAF8L1 ACOT9 MAP7D2 CT55 MBNL3 SRPX2 PRAF2 PPP1R3F MAGEB10 ATP7A KLHL13 TMEM185A HDAC6 MSN FRMPD4 ZMAT1 TCEAL7 CNGA2 ZNF185 EGFL6 WDR13 SRPX PWWP3B MAGEH1 ASB9 AIFM1 MAGEA4 BEX4 TNMD ACSL4 USP9X UBE2A RNF128 VSIG4 CLTRN XK PHKA1 TMLHE NOX1 ACTRT1 ZFX MBTPS2 MED12 PDZD4 HDX TASL ARMCX2 PORCN AMER1 PIM2 THOC2 HNRNPH2 DGAT2L6 GK ERAS TCEAL3 LAMP2 SLITRK2 ARHGEF9 TAB3 NKRF MCTS1 TSC22D3 CYBB PRRG1 FUNDC1 USP51 GABRQ GLA CD40LG PHF6 PRRG3 PNPLA4 PAK3 PAGE3 SYAP1 BCAP31 GCNA MAOA ZC3H12B MAMLD1 ZDHHC15 TSR2 ARL13A AKAP14 TIMM8A UTP14A DUSP9 GJB1 KDM5C PNMA3 MID1 PRPS2 TEX13A HCCS IL2RG PJA1 RADX SCML2 FAM9C CTPS2 PDHA1 PNCK POLA1 RTL9 WDR45 MAGEA10 BCOR STK26 TRPC5 BCORL1 XAGE2 ARMCX1 DLG3 RTL8C SMIM9 RAB9B NAP1L2 TXLNG CLCN5 KLHL4 SASH3 PIGA STEEP1 SYN1 PHKA2 NDP HDAC8 BEX5 OTC FGD1 GUCY2F TCEAL5 RHOXF1 SYTL5 TCEAL9 AGTR2 GPKOW CACNA1F TLR8 YIPF6 ABCB7 ZNF449 GPC4 HSD17B10 VMA21 SLC25A53 COL4A5 HCFC1 G6PD C1GALT1C1 SHROOM2 ARAF TCEAL4 FOXO4 AKAP4 PABIR3 TCEAL8 CNKSR2 PSMD10 RP2 KDM6A DNASE1L1 NSDHL ZCCHC12 CA5B DRP2 ENOX2 FANCB EMD TENT5D ZNF280C TCEAL2 TMEM164 MAGEB17 AWAT1 FAM199X RTL5 ZBTB33 DKC1 PRKX ARR3 GPRASP1 FATE1 ARMCX6 ANOS1 CCDC120 NYX AR COX7B GPR82 SMC1A PAGE4 ATP2B3 GPR101 EBP KCNE5 MORC4 LRCH2 RPS6KA3 ITIH6 AWAT2 ARMCX3 ITM2A F8 ADGRG4 GPR143 UBA1 ZNF75D BRCC3 PLP2 GDPD2 OTUD6A LANCL3 SYP TLR7 NLGN3 VGLL1 VSIG1 USP26 P2RY8 ZC4H2 PRDX4 KIAA1210 RAB41 PLP1 RAB9A SLC38A5 PAGE1 ZIC3 CLDN2 ASMTL ASB11 CXorf65 MTMR1 PTCHD1 SLC25A14 RGN MCF2 PCDH19 SLC25A5 LPAR4 DACH2 CFP TFDP3 RAB39B TAF9B DIPK2B STAG2 TRO MAGED2 GPR50 GPRASP2 SLC10A3 TMEM187 MORF4L2 JADE3 ARHGEF6
Column: evx155_Supp_S1-S7.xlsx-Table_S2-Unnamed_25
Caption: characterized in primates and rodents, thus allowing us to use them as control species. **Supplementary table 1**  Click here for additional data file

Genes (6): KDM5D EIF1AY USP9Y ZFY UTY DDX3Y
Column: evx155_Supp_S1-S7.xlsx-Table_S2-Unnamed_32
Caption: characterized in primates and rodents, thus allowing us to use them as control species. **Supplementary table 1**  Click here for additional data file

Paper: PMC5604096
